Paper: PMC11254024
Gene lists read by software from the paper's tables and supplementary files (Rummagene). Names were converted to human gene symbols, whatever the organism studied; row order is not kept.

Column: cjasn-19-887.nxml-Table_2-Gene
Genes (13): EYA1, INF2, TRPC6, COL4A5, NBEA, NPHS2, PKHD1, FAN1, COL4A4, UMOD, HNF1B, WT1, CLCN5
